Paper: PMC11371717
Source: Rummagene, which extracts columns of genes from supplementary tables. Genes are given as human symbols even where the study used another organism, and not in the table's order.

Column: Table3.xlsx-MergeResult-Supplementary_Table_3_Cell_markers_of_different_cell_clusters
Genes (73): ACTA2, AHR, AIF1, CD14, CD163, CD19, CD1A, CD1C, CD24, CD247, CD34, CD3D, CD3E, CD3G, CD4, CD47, CD68, CD70, CD79A, CD79B, CD81, CD8A, CD8B, CDH5, COL1A1, CSF1R, DDR1, DES, ENG, FAP, FCER1A, FCGR3A, FGF7, GATA3, HLA-DRA, HLA-DRB1, HLA-DRB5, ICAM1, ID2, IFNG, IL2RA, IL3RA, IL7R, IRF6, ITGA6, ITGAM, ITGAX, ITGB1, ITGB4, JCHAIN, KDR, KIT, KRT14, KRT5, KRT6A, LRP1, LYVE1, LYZ, MRC1, MS4A1, NRP1, PDGFRA, PDGFRB, PDPN, PECAM1, PKP3, PTPRC, RUNX3, S100A4, SELE, TP63, VCAM1, VWF

Column: Table4.xlsx-Sheet1-Supplementary_Table_4_Scoring_genes
Genes (10): ACSL1, ACSL5, CP, FTH1, FTL, MAP1LC3A, SAT1, SLC7A5, TP63, VDAC2
